Paper: PMC8918473 (part 3 of 3)
Gene lists read by software from the paper's tables and supplementary files (Rummagene). Names were converted to human gene symbols, whatever the organism studied; row order is not kept.

Column: 18_2022_4163_MOESM2_ESM.xlsx-S10-Unnamed_1
Caption: Supplementary file2 (XLSX 8224 KB)
Genes (422): A3GALT2 A4GALT A4GNT AADAC AADACL4 ABHD1 ABHD13 ABHD14A ABHD2 ABHD3 ABHD6 ABO ALG1 ALG5 ANPEP AOC3 APMAP ASAH2 ASGR1 ASGR2 ASPH ASPHD1 ASPHD2 ATF6 ATF6B ATP1B1 ATP1B2 ATP1B3 ATP1B4 ATP4B B3GALNT1 B3GALNT2 B3GALT1 B3GALT2 B3GALT4 B3GALT5 B3GALT6 B3GALT9 B3GAT1 B3GAT2 B3GAT3 B3GLCT B3GNT2 B3GNT3 B3GNT4 B3GNT5 B3GNT6 B3GNT7 B3GNT8 B3GNT9 B4GALNT1 B4GALNT2 B4GALNT3 B4GALNT4 B4GALT1 B4GALT2 B4GALT3 B4GALT4 B4GALT5 B4GALT6 B4GALT7 B4GAT1 BPNT2 BST2 BTNL2 C1GALT1 C1GALT1C1 C1GALT1C1L C6orf89 CANT1 CCPG1 CD207 CD209 CD38 CD40LG CD69 CD70 CD72 CD74 CEMIP2 CHPF CHPF2 CHST1 CHST10 CHST11 CHST12 CHST13 CHST14 CHST15 CHST2 CHST3 CHST4 CHST5 CHST6 CHST7 CHST8 CHST9 CHSY1 CHSY3 CKAP4 CLEC10A CLEC12A CLEC12B CLEC17A CLEC1A CLEC1B CLEC2A CLEC2B CLEC2D CLEC4A CLEC4C CLEC4D CLEC4E CLEC4F CLEC4G CLEC4M CLEC5A CLEC6A CLEC7A CLEC9A CLN5 COL13A1 COL17A1 COL23A1 COL25A1 COLEC12 COMT COMTD1 CORIN CREB3 CREB3L1 CREB3L2 CREB3L3 CREB3L4 CSGALNACT1 CSGALNACT2 CT83 CYP4Z1 DBH DHRS7B DIO3 DIPK1A DIPK1B DIPK1C DPP10 DPP4 DPP6 DYSF ECE1 ECE2 ECEL1 EDA EDEM1 ENPEP ENPP1 ENPP3 ENTPD6 EPHX4 ERAP1 ERAP2 ERLIN1 ERLIN2 EXT1 EXT2 EXTL1 EXTL2 EXTL3 FAM20B FAM234A FAP FASLG FCER2 FIBCD1 FICD FKRP FKTN FOLH1 FUT1 FUT2 FUT3 FUT4 FUT5 FUT6 FUT7 FUT8 FUT9 GAL3ST1 GAL3ST2 GAL3ST3 GAL3ST4 GALNT1 GALNT10 GALNT11 GALNT12 GALNT13 GALNT14 GALNT15 GALNT16 GALNT17 GALNT18 GALNT2 GALNT3 GALNT4 GALNT5 GALNT6 GALNT7 GALNT8 GALNT9 GALNTL5 GALNTL6 GASK1B GBGT1 GCNT1 GCNT2 GCNT3 GCNT4 GCNT7 GGT1 GGT5 GGT6 GGT7 GGTA1 GLCE GLDN GLT6D1 GLT8D1 GLT8D2 GNPTAB GOLIM4 GOLM1 GOLM2 GXYLT1 GXYLT2 HPN HS2ST1 HS3ST2 HS3ST3A1 HS3ST3B1 HS3ST4 HS3ST5 HS3ST6 HS6ST1 HS6ST2 HS6ST3 HSD11B1 HSD17B2 IER3 IFITM2 IFITM3 ITM2A ITM2B ITM2C KEL KLRB1 KLRC1 KLRC2 KLRC3 KLRC4 KLRD1 KLRF1 KLRF2 KLRG1 KLRK1 KTN1 LARGE1 LARGE2 LFNG LNPEP LPCAT1 LPCAT2 LRRC59 LTB LVRN MAN1A1 MAN1A2 MAN1B1 MAN1C1 MAN2A1 MAN2A2 MANEA MANEAL MARCO MCEMP1 MFNG MFRP MGAM MGAT1 MGAT2 MGAT3 MGAT4A MGAT4B MGAT4C MGAT4D MGAT5 MGAT5B MME MMEL1 MMP23B MOGS MSR1 MTARC1 MYOF MYORG NAALAD2 NAALADL1 NAALADL2 NAT8 NCEH1 NDST1 NDST2 NDST3 NDST4 NFE2L1 NPTXR NSG1 NSG2 OGFOD3 OLR1 OTOF P4HTM PEX26 PHEX PLD3 PLD4 PLSCR1 PLSCR2 PLSCR3 PLSCR4 PLVAP PNPLA2 PNPLA3 POFUT3 POFUT4 POMGNT1 POMGNT2 POMK PRRT1 PXYLP1 RDH11 RFNG RXYLT1 SCARA3 SCARA5 SEC11A SEC11C SGCB SGCD SGCG SGCZ SI SLC3A1 SLC3A2 SMIM1 SMIM23 SPACA3 SPCS3 ST14 ST3GAL1 ST3GAL2 ST3GAL3 ST3GAL4 ST3GAL5 ST3GAL6 ST6GAL1 ST6GAL2 ST6GALNAC1 ST6GALNAC2 ST6GALNAC3 ST6GALNAC4 ST6GALNAC5 ST6GALNAC6 ST8SIA1 ST8SIA2 ST8SIA3 ST8SIA4 ST8SIA5 ST8SIA6 SUN1 SUN2 SYNDIG1 TFR2 TFRC TMEM106B TMEM98 TMPO TMPRSS11A TMPRSS11B TMPRSS11D TMPRSS11E TMPRSS11F TMPRSS13 TMPRSS15 TMPRSS2 TMPRSS3 TMPRSS4 TMPRSS5 TMPRSS6 TMPRSS7 TMPRSS9 TNF TNFSF10 TNFSF11 TNFSF12 TNFSF13B TNFSF14 TNFSF15 TNFSF18 TNFSF4 TNFSF8 TNFSF9 TNMD TPST1 TPST2 TRDN TRHDE UQCC6 UST UXS1 XBP1 XXYLT1 XYLT1 XYLT2

Column: 18_2022_4163_MOESM2_ESM.xlsx-S11-gene_name
Caption: Supplementary file2 (XLSX 8224 KB)
Genes (173): A4GALT A4GNT ABO ALG1 B3GALNT1 B3GALNT2 B3GALT1 B3GALT2 B3GALT4 B3GALT5 B3GALT6 B3GAT1 B3GAT2 B3GAT3 B3GLCT B3GNT2 B3GNT3 B3GNT4 B3GNT5 B3GNT6 B3GNT7 B3GNT8 B3GNT9 B4GALNT1 B4GALNT2 B4GALNT3 B4GALNT4 B4GALT1 B4GALT2 B4GALT3 B4GALT4 B4GALT5 B4GALT6 B4GALT7 B4GAT1 C1GALT1 C1GALT1C1 CANT1 CHPF CHPF2 CHST1 CHST10 CHST11 CHST12 CHST13 CHST14 CHST15 CHST2 CHST3 CHST4 CHST5 CHST6 CHST7 CHST8 CHST9 CHSY1 CHSY3 CSGALNACT1 CSGALNACT2 EXT1 EXT2 EXTL1 EXTL2 EXTL3 FAM20B FKRP FKTN FUT1 FUT2 FUT3 FUT4 FUT5 FUT6 FUT7 FUT8 FUT9 GAL3ST1 GAL3ST2 GAL3ST3 GAL3ST4 GALNT1 GALNT10 GALNT11 GALNT12 GALNT13 GALNT14 GALNT15 GALNT16 GALNT17 GALNT18 GALNT2 GALNT3 GALNT4 GALNT5 GALNT6 GALNT7 GALNT9 GBGT1 GCNT1 GCNT3 GCNT4 GCNT7 GLCE GLT6D1 GLT8D1 GLT8D2 GOLM1 GXYLT1 GXYLT2 HS2ST1 HS3ST2 HS3ST3A1 HS3ST3B1 HS3ST4 HS3ST5 HS3ST6 HS6ST1 HS6ST2 HS6ST3 LARGE1 LARGE2 LFNG MAN1A1 MAN1A2 MAN1B1 MAN1C1 MANEA MANEAL MFNG MGAT1 MGAT2 MGAT3 MGAT4A MGAT4B MGAT4C MGAT5 MGAT5B MOGS NDST1 NDST2 NDST3 NDST4 POFUT3 POFUT4 POMGNT1 POMGNT2 POMK RFNG RXYLT1 ST3GAL1 ST3GAL2 ST3GAL3 ST3GAL4 ST3GAL5 ST3GAL6 ST6GAL1 ST6GAL2 ST6GALNAC1 ST6GALNAC2 ST6GALNAC3 ST6GALNAC4 ST6GALNAC5 ST6GALNAC6 ST8SIA1 ST8SIA2 ST8SIA3 ST8SIA4 ST8SIA5 ST8SIA6 UST XXYLT1 XYLT1 XYLT2

Column: 18_2022_4163_MOESM2_ESM.xlsx-S12-gene_name
Caption: Supplementary file2 (XLSX 8224 KB)
Genes (26): B3GALNT1 B3GNT2 B3GNT8 B4GALT1 C1GALT1 CHST10 EXTL2 FAM20B FUT6 GAL3ST1 GALNT10 GALNT2 GCNT1 GXYLT1 LFNG MAN1A1 MAN1A2 MAN2A1 MANEAL MFNG MGAT1 MGAT2 ST3GAL6 ST6GAL1 ST8SIA4 XYLT1
